Paper: PMC11150407 (part 14 of 37)
Gene lists read by software from the paper's tables and supplementary files (Rummagene). Names were converted to human gene symbols, whatever the organism studied; row order is not kept.

Column: 41467_2024_48953_MOESM6_ESM.xlsx-Table_S3-4-Unnamed_44
Genes (206): ABCD1, ABLIM1, ACAA2, ACADS, ACER2, ADCY8, ADCYAP1R1, ADH5, AKR1C2, ALDH1A2, ALDH2, AMH, AP2S1, ARFGAP3, ARPC4, ATP5PF, ATP6V1A, ATP6V1E2, ATP6V1F, AVPR1B, B2M, B4GALT7, BACE2, BIRC7, BTRC, C3, CACNA1F, CASP3, CCND3, CDKN2A, CENPS-CORT, CFL1, CHUK, CIRSR, COX6B1, COX7A1, COX7A2L, CPA3, CPT1C, CREB1, CREB3, CREB3L4, CREB5, CREBBP, CSNK2A3, CSNK2B, CTNNB1, CXCL5, CYBA, CYP11A1, CYP2A6, DEFB103B, DGKK, DRD1, DYNC1I1, EDEM1, EGR1, EXOSC2, F2RL2, FASLG, FDPS, FGFR2, FOS, FYB1, FZD7, FZD8, FZD9, GABARAPL2, GADD45A, GADD45G, GNAI2, GNAS, GNB1, GNB3, GNG3, GNG7, GNG8, GRB2, GRIA2, GRIA3, GRIN2A, HAO2, HERC4, HKDC1, HLA-DOB, HLA-E, HLA-G, ICOS, IFNA14, IFNA16, IFNA4, IFNA7, IFNW1, IGF1, IGFBP3, IL12A, IL23R, INSRR, IRS2, ITGA3, ITGB4, JMJD7-PLA2G4B, JUN, KIR2DS3, KLC4, KMT2E, KRAS, KRT31, LAMB4, LDHAL6B, LIPA, LIPG, LRTOMT, MAGOH, MAN2A2, MAP2K1, MAP2K2, MAP2K4, MAP2K7, MAP3K5, MAPK8, MAT2B, MED27, MINPP1, MT2A, MYC, MYL12A, NACA, NCF2, NDUFAF5, NEU1, NFKB2, NFKBIA, NOX1, NPFFR2, NSF, NT5C3A, NTSR1, OCLN, OR4M1, P2RY4, PAK5, PCF11, PDE9A, PDHA2, PDPK1, PFKM, PGM3, PIK3R1, PLA2G4A, PLA2G4D, PLA2G6, PLCB1, PLK1, PLPP3, POLE, POP5, PPP1R17, PPP1R1B, PPP3R2, PRKACB, PRKACG, PRKCA, PRKCB, PRKCG, PRKCI, PRKCQ, PRXL2B, PSMD2, RAET1G, RGL2, RHEB, RNF103-CHMP3, RPL41, RPP14, RPS6KB1, RXRG, SELL, SGCG, SLC22A4, SLC26A3, SLC37A4, SLC6A7, SLC9A1, SLCO1B1, SMAD2, SMAD4, SMS, ST3GAL3, STAG1, STAT1, STAT3, STAT5B, TAF7L, TARS3, THBS2, TPM1, TXK, UGT8, UQCRB, VWF, WASF1, WASF2, WNT10B, WNT3A, ZNF136

Column: 41467_2024_48953_MOESM6_ESM.xlsx-Table_S3-4-Unnamed_45
Genes (199): ABCD2, ABLIM2, ACTG1, ADCY7, ADCYAP1, ADRA1A, AGER, AKT1, ANGPT2, AP1S3, APOH, ATG3, ATP4B, ATP5PD, ATP6AP1, ATP6V1C1, BDKRB2, BIRC3, BTRC, C1QB, CACNB2, CAMK2D, CASP3, CASP8, CCNA1, CCNA2, CCND2, CCR10, CD14, CDC23, CDKN2A, CELA2A, CER1, CHST6, CISH, CKB, CLP1, COX6B2, CPB2, CREB1, CREB3L2, CTSG, CTTN, CYBB, CYP2C19, CYP2S1, DAG1, DGKI, DRD2, EDEM2, EGR1, EHD1, EIF2S1, EIF4EBP1, ENPP2, ESR2, EXOSC1, EZR, FAAH, FABP2, FCSK, FGF19, FGFR1, FOSB, FZD1, FZD3, FZD4, FZD6, GABARAPL2, GADD45A, GADD45B, GADD45G, GCLM, GNAQ, GNB2, GNG7, GP1BB, GRB2, GRIA1, GRIN2B, GRK3, GUCY1B1, H2BW2, HAO1, HEPH, HES1, HGF, HIBCH, HLA-B, HLA-DOB, HLA-E, HLA-F, HTR4, ICAM1, IFNA2, IL12B, IL12RB1, IL20RB, IL6, INHBA, INSR, ITGA2, ITGB3, JAM3, KIR2DS4, KLC3, KRAS, LAMB3, MAP2K1, MAP2K2, MAP2K4, MAP2K5, MAPK3, MASP2, MAT2A, MAVS, MDM2, MED24, MGAT5, MPHOSPH10, MT-ATP6, MYD88, NBR1, NCF4, NDUFAF6, NEFL, NEU2, NFKB1, NME1-NME2, OR6Q1, OXTR, P2RY1, PARP1, PFKL, PGAM4, PIK3R1, PITX2, PLA1A, PLA2G4A, PLA2G4B, PLA2G4C, PLB1, PLCB2, PLCB4, PLCG1, PNPLA2, PNPLA4, POLD1, PPP1R1B, PRF1, PRKACB, PRKCA, PRKCB, PRKCG, PRKCZ, PSMF1, PTGS1, PTK2, RDX, RHOA, RNF125, RPL3L, RXRA, SDC1, SETD3, SGCD, SLC22A1, SLC27A4, SLC2A1, SLC6A3, SLC6A9, SMAD1, SNRPD3, SNUPN, SRC, ST3GAL4, STAR, STAT1, STAT3, STAT4, STAT5B, TAF9B, TBK1, TBXAS1, TCF7, TRAF2, TRAF5, TRAF6, UCK1, UGT2B17, UGT2B7, VARS1, VEGFC, WASF2, WASF3, WDR48, WNT10A, WNT10B, ZNF257

Column: 41467_2024_48953_MOESM6_ESM.xlsx-Table_S3-4-Unnamed_46
Genes (196): ACER1, AKT2, AKT3, ALDH1A3, ALOX5AP, AMY2A, APOE, ARNT, ARPC2, ARPC5, ATF4, ATF6, ATP5MC3, ATP5PB, ATP6V0A4, ATP6V1D, ATP6V1H, BLM, C5, CA2, CACNA1A, CACNA1C, CACNB3, CARNS1, CASP1, CASP3, CCL4L1, CCNA1, CD46, CDKN1A, CDKN2B, CDS2, CEPT1, CFD, CGA, CHEK1, CHMP2B, CHST3, CISH, CMPK2, CNOT6L, COMMD3-BMI1, COX7A2, CREB3, CREB3L3, CREBBP, CRYAB, CSNK2B, CYBA, CYP27A1, CYP2B6, DGKZ, DHRS11, DLD, DNTT, DUOXA2, EDA2R, EDEM3, EIF2B5, EMD, ESAM, F11R, F2R, FASLG, FGFR1, FN1, FTH1, FZD5, FZD7, FZD9, FZR1, GABARAPL1, GABARAPL2, GADD45A, GADD45B, GNAQ, GNAS, GNB3, GP1BA, GRB2, GRIA1, GRIA3, GRIN2A, GRK6, GSTP1, GUCY1B1, HADH, HLA-C, HLA-DMB, HLA-DOA, HLA-DQA2, HLA-F, HLA-G, HSPA8, ICAM1, IDH1, IFNA14, IFNA17, IGF1, IGFBP3, IL10, IL12A, IL12B, IL6R, INPP4A, JAG1, JAG2, KCNU1, KIR2DS5, KIT, KMT2B, KRAS, LBP, LHB, MAN1C1, MAP2K1, MAP2K2, MAP2K3, MAP2K4, MAP2K6, MAP3K14, MAPK1, MARCKSL1, MAVS, MDH1, NDUFAF3, NEFM, NFKB1, NUMBL, OR8U1, PABPN1, PAK2, PDE1C, PDGFC, PDHA1, PGM2, PHKA2, PIAS4, PIK3CB, PIK3R1, PLA2G10, PLA2G4D, PLCB3, PLCB4, PLPP2, POLD2, POP4, POPDC1, PRH2, PRKACA, PRKACB, PRKACG, PRKCB, PRKCG, PRKCZ, PRKG2, PTDSS2, PTGS2, PTK2, RAET1L, RARS1, RCAN1, RGL1, RPS27, SCN3A, SEC22B, SERPINB4, SIRPG, SLC22A3, SLC27A3, SLC2A2, SLC2A4, SLC36A1, SLC6A4, SLC9A1, SMAD3, SMAD4, SMPD1, SNRPD2, SNW1, SPDYC, SRC, TCF7, TFDP1, TGIF2, THBS4, TNFSF14, TSLP, TWIST2, UGT2B4, UQCRHL, VAMP2, VAMP8, WAS, WNT10A, ZNF256

Column: 41467_2024_48953_MOESM6_ESM.xlsx-Table_S3-4-Unnamed_47
Genes (185): ACAA1, ACTG1, ADCY6, AK1, ALDH3A1, ALDH3B2, ANGPT1, AP1S2, AP2B1, ATF4, ATP4A, ATP6V0A1, ATP6V0D2, AVPR1A, BCL2L1, BIRC2, BRAF, CACNA1C, CACNB2, CACNB4, CAMK2A, CASP3, CASR, CCND1, CDC42, CDS1, CHMP3, CHST4, CHUK, COL2A1, COX7A1, CPB1, CREB1, CREB3L3, CREB5, CSNK2A3, CTNNB1, CYB5R1, CYBA, CYP2C18, DGKI, EGR2, EHD2, EIF2B4, EIF4EBP1, ENOPH1, ENPP6, ENPP7, EPRS1, EVC2, F2RL3, FABP3, FADD, FCF1, FGF10, FOS, FZD2, FZD3, FZD4, GADD45A, GADD45B, GADD45G, GALM, GNAI1, GNAI3, GNAS, GNB1, GNB2, GNB5, GNG5, GP5, GRB2, GRIA1, GRIN2B, GSTK1, H2AC8, HCLS1, HERC3, HLA-C, HLA-DMB, HLA-DOA, HLA-E, HMOX1, ICAM1, ICOSLG, IFNA1, IFNA13, IFNA17, IFNA21, IGF1, IL10RB, IL12A, IL17A, IL36A, IRS4, ITGB2, ITPR1, JMJD7-PLA2G4B, JUN, KLRK1, KMT2A, LPAR2, MAP2K1, MAP2K2, MGAT2, MGST2, MLXIPL, MT-ATP8, MTOR, MUS81, MYH14, MYH7B, NAT1, NCSTN, NDUFAF4, NFKB1, NOS1, NT5C1B-RDH14, PARD6B, PDGFB, PDGFC, PHKB, PIK3CA, PIK3R1, PIM1, PLA2G4A, PLA2G4B, PLCG2, PLK3, POLD3, PPP3R1, PRKACA, PRKACB, PRKACG, PRKCA, PRKCB, PRKCD, PRKCG, PRKCI, PRKCZ, PRKD1, PRKG1, PTDSS1, PTGER2, PXN, RCAN2, RHEB, RPS26, SAP18, SCARB1, SDC2, SELPLG, SGCB, SKIC3, SLC15A1, SLC38A2, SLCO1B3, SMAD3, SMAD4, SNAI2, SNRPD1, SNW1, SPDYE16, SPP1, STAG2, STAT5A, SYNJ2, TAS2R1, TCIRG1, TNFRSF10B, TNNC1, TRAF1, TRAF2, TRAF6, TSPO, TWIST1, UBE2J1, UGT2B28, UGT2B7, VEGFD, WASL, WNT10B, WNT3A, WNT7A, ZNF135

Column: 41467_2024_48953_MOESM6_ESM.xlsx-Table_S3-4-Unnamed_48
Genes (193): ACADS, AKT1, AKT3, ALDH3B1, ALDH9A1, AMY2B, AP2M1, APOBEC3A_B, ARFGAP1, ARHGAP5, ARSG, ATF4, ATP2A2, ATP5MC1, ATP6V1B1, ATP6V1C2, AVPR1B, BAG4, BEX3, BIRC3, BRAF, BRIP1, BTK, C1QA, CACNA1A, CACNA1D, CACNB3, CAMK2B, CCL2, CCL4L2, CDH15, CFB, CHMP2A, CHUK, CMPK1, COL27A1, COX6B1, COX7A2, CPT1C, CREB5, CREBBP, CRK, CYP2A6, CYP2E1, CYP4A22, DDB2, DHX38, EGR3, EIF2B3, EIF4E1B, ELK1, F11R, FABP4, FARS2, FLNA, FZD6, GADD45A, GADD45G, GNAI2, GNAO1, GNAQ, GNAS, GNB1, GNB4, GNG12, GP9, GRK5, H2AC12, H3C1, HERC2, HES5, HKDC1, HLA-A, HLA-DQA1, HLA-DRB1, HLA-DRB5, HLA-F, HMOX2, HSD17B12, HSPG2, HTR4, IDH2, IFNA14, IFNA21, IFNAR1, IGF1, IGF1R, IGF2, IL10RA, IL36B, INHBC, INPP5D, JUN, KCNQ1, LDLR, LDLRAP1, LIPE, LPAR2, LPAR3, LYPLA2, MAF, MAN2A1, MAP2K1, MAP2K2, MAP2K5, MAP2K7, MAP3K11, MAP3K7, MC1R, MET, MGST3, MRPL10, MYD88, NDST3, NDUFAF1, NECTIN1, NFATC3, NOS2, OR56B1, PABPC1L2A, PAK1, PARD3, PATL1, PDE1B, PDGFA, PDIA4, PDIA6, PGAM5, PGM1, PHKA1, PIK3CD, PIK3R1, PIN1, PLA2G3, PLA2G4B, PLA2G4E, PLCB4, PLCG1, PLK1, PNPLA3, PPARD, PPARGC1A, PPP1CC, PPP3R2, PRH1, PRKACA, PRKACG, PRKCA, PRKCB, PRKCD, PRKCI, PRKCQ, PSME3, PTEN, PTK2, RAC1, RALGDS, RFXANK, RGS9, RHEB, RHOA, RPP30, SELE, SERPINB3, SETD7, SGCA, SIAH1, SLC22A2, SLC27A6, SLC38A1, SMAD4, SPDYA, SPDYE17, STAM, STAT3, SYNJ1, TAS2R4, TBXAS1, TFDP2, TIRAP, TNNC2, TNNT2, TPO, TRAF1, TUBA1A, UGT2B4, UQCRB, VCP, VEGFA, WNT10A, WNT10B, WNT3A, ZFPM2

Column: 41467_2024_48953_MOESM6_ESM.xlsx-Table_S3-4-Unnamed_49
Genes (183): ABL2, ABLIM3, ADORA3, APOBEC3A, ARG1, ARHGAP10, ARHGEF18, ATF4, ATP12A, ATP6V1B2, ATP6V1G1, ATP6V1H, BEST2, C1QC, C1R, C6, CACNA1C, CACNA1D, CACNA1G, CACNB1, CACNB2, CACNB4, CALCR, CANT1, CCKBR, CCN2, CD44, CDC26, CERS1, COL4A1, COX6B2, CPA2, CREB3L1, CREB5, CREBBP, CSF1R, CYP19A1, CYP2E1, CYP2J2, DGKQ, E2F1, EHD3, EIF2S1, EIF4E1B, EME1, EPHX1, EPHX2, EZR, FABP5, FGFR1, FLNB, FOS, FZD3, FZD5, FZD6, FZD8, GABARAPL1, GABARAPL2, GADD45A, GADD45B, GCM1, GNAQ, GNB3, GNB4, GNB5, GNG8, GRB2, GRIA2, GRIN2A, GSTM5, H2AC11, HGS, HIF1A, HLA-C, HLA-DPA1, HLA-DPB1, HLA-DRB4, HSP90AA1, HSPA2, HSPD1, IFNA10, IFNA16, IFNA4, IFNG, IGF1R, IKBKB, IL10, IL12A, IL17RA, IL20RA, IL3, INHBB, INPP5A, IRS1, JUN, KCNMA1, KIR3DL1, KMT2D, KRAS, KRT39, LDHAL6A, LIPE, LPAR3, LPAR4, LPL, LSM2, MACROH2A2, MAD1L1, MAP2K1, MAP2K2, MAP2K3, MET, MGAT3, MLKL, NAPEPLD, NAT2, NDST2, NEFH, NFATC2, NFKB1, PBX3, PDE1A, PDGFB, PDGFC, PGR, PIAS1, PIK3CD, PIK3R1, PLA2G2E, PLA2G3, PLA2G4E, PLA2G4F, PLA2G6, PLAU, PLCB1, PLCB2, PLCG2, PNLIP, POMC, PPP3R2, PRKACA, PRKACB, PRKACG, PRKCA, PRKCB, PRKCG, PRKD3, PRODH, PTGES, PTGS2, RASSF5, RHEB, RPP40, RPS29, SCARB1, SEPSECS, SF3B1, SLC27A5, SMAD3, SPDYE18, STAT3, STAT5A, STAT5B, STK11, SYMPK, TAS2R3, TF, TGIF1, TIRAP, TP73, TRAF1, TRAF6, TRPM6, TUBA1C, TXNDC12, UBE2J2, UGT2B28, VAV1, WDR43, WNT10A, WNT3A, WNT7B, ZNF254

Column: 41467_2024_48953_MOESM6_ESM.xlsx-Table_S3-4-Unnamed_50
Genes (177): ACSBG2, ADCY6, ADCYAP1R1, AK2, AK6, AKT2, ALDH1A3, APOB, APOBEC3B, ARG2, ARPC3, ASPSCR1, ATF4, ATP5MC1, ATP6V0A1, ATP6V0A2, ATP6V0C, ATP6V1A, BCL2L1, BID, CACNA1C, CACNA1F, CACNB3, CAMK2D, CEBPA, CERS2, CGA, CHMP7, CKAP4, COL4A3, CREB3L4, CRK, CYP17A1, DDB2, DEFB103A, DHRS4, DPYS, DPYSL5, EEF2, EEF2K, EHD4, ELK1, EME2, ESR1, EZH2, FABP6, FLNC, FZD1, FZD5, FZD6, FZD8, FZD9, GADD45A, GADD45G, GAPDH, GFAP, GNAI3, GNAQ, GNAS, GNB2, GNB3, GNG11, GNG7, GRB2, GRIA2, GRM1, GSTM4, GSTT2, H2AC4, H3C2, HERC1, HLA-A, HLA-B, HLA-DPB1, HLA-DRB3, HTRA2, IFNA17, IFNA6, IFNAR1, IFNAR2, IGF1, IKBKB, IL17F, IL1A, IL6, INHBE, IRAK4, IRS1, IRS2, ITGAM, ITGB2, JAG1, JMJD7-PLA2G4B, JUN, JUNB, JUND, KCNA4, KCNU1, KIR3DL2, KMT2C, KRT38, LAMB2, LSM1, LYPLA1, MAD1L1, MAGED1, MAP2K1, MAP2K2, MAP2K3, MAPK9, MDM2, MGAT1, MT-ATP6, MYD88, NDST1, NDUFAF2, NFATC1, NFATC3, NFKB1, NPPA, NR1H4, NUP153, OR56B4, PABPC1L2B, PDGFB, PGAM4, PHKA2, PIK3R1, PLA2G1B, PLA2G5, PLAT, PLCB3, PLCB4, PLCG1, PLPP1, PPIP5K1, PPM1D, PPP3R1, PPP4C, PRKACG, PRKCB, PRKCE, PRKCI, PRKCZ, PRKD2, PTGER4, PTK2, RAB5A, RAC3, RBBP4, RDH8, RPS28, RXFP1, RYR2, SIRPA, SLC32A1, SLC38A2, SMAD2, SMAD3, SMAD4, SNAI1, SOX9, STAT5A, SYK, TAS2R5, TCF7, TLR9, TNFSF11, TNNT2, TRPM7, TUBA1B, TXNL4A, UGT2B7, UQCRH, VAV2, VCL, ZNF133

Column: 41467_2024_48953_MOESM6_ESM.xlsx-Table_S3-4-Unnamed_51
Genes (173): ABL1, ACTG1, ADH6, ADORA1, AK3, ALDH3A1, ANAPC13, APOBEC3C, AR, ASIC2, ATF4, ATG2B, ATP5MC2, ATP6V0A2, ATP6V1G2, ATP7A, AVPR1A, BECN1, BTK, C1QB, C3, CACNA1A, CACNA1B, CACNA1C, CACNA1I, CACNB1, CACNB4, CASP1, CCL22, CCNE2, CD247, CD38, CDC27, CDKN1A, CELA2B, CERS3, CFI, CHEK2, CHSY3, CLCA2, COL6A1, CPLX1, CREB3L2, CREB5, CTNNA2, CYP4A22, DDB2, EDN1, EFNB1, EGR1, EHMT1, EIF4EBP1, ENAH, FABP7, FFAR2, FTL, FZD3, FZD5, FZD7, GABARAPL1, GAD2, GADD45G, GATA3, GNAQ, GNAS, GNB2, GNB4, GRB2, GRIA3, GRIN2A, GRM1, GSTM3, H2AC1, HLA-A, HLA-B, HLA-DMA, HLA-DPA1, HLA-DRB1, HLA-DRB4, HLA-DRB5, HLA-G, HPN, HSPA6, HTR6, HTR7, IFNA10, IFNA5, IGF1, IGF1R, IL5, INPP5B, IRAK4, IRS2, ITGB1, JAG2, KCNMA1, KRAS, LDHAL6B, LEFTY2, LIPE, LPL, LSM6, MAP2K1, MAP2K2, MAP2K6, MAPK8, MET, MGST1, MUC5B, MYD88, NDUFAB1, NEK7, NFATC2, NFKB1, NOTCH3, NPLOC4, NPY, NR0B2, NUDT2, OR7A17, PARD3, PDE4C, PDGFA, PIAS3, PIK3AP1, PIK3CB, PIK3R1, PLA2G2F, PLA2G4C, PLA2G4F, PLCB1, PLCG1, PLCG2, PLK3, POLK, PPP3R1, PPP3R2, PRF1, PRKACG, PRKCA, PRKCG, PRKCQ, PRKCZ, PSEN1, PWP2, PYM1, RHEB, RIGI, RLN3, RPL27A, SERPINB1, SF3B2, SLC8A1, SMAD1, SMAD9, SOD1, SPI1, SSX2IP, SULT1E1, TAB2, TBK1, TLR2, TNFSF11, TNFSF12, TRAF3, TRAF6, TRPM8, UGT2B28, UQCRH, VAV1, VEGFA, WNT3A, ZNF253

Column: 41467_2024_48953_MOESM6_ESM.xlsx-Table_S3-4-Unnamed_52
Genes (178): ACSBG1, AK4, AK9, AKR1B1, AKT3, APAF1, APOC3, AQR, ARPC4, ATF4, ATG2A, ATP5MC2, ATP5MC3, ATP6V0E1, ATP6V1B1, AVPR1B, BAAT, BCL10, BCL2L2-PABPN1, BIRC2, BNIP3, BTRC, C5AR1, C7, CACNA1C, CACNA1D, CACNA1H, CACNB2, CACNG7, CCNE1, CD276, CD99, CEBPE, CFD, CFL2, CHUK, CLCA1, COL4A2, COXFA4L2, CREB1, CTSB, CUL1, CXCR2, CYBB, CYP11A1, CYP2C18, DCC, DDB2, DDOST, DGKK, DNM1L, EHMT2, ESR2, FASLG, FERMT3, FYN, FZD4, FZD6, FZD7, FZD8, FZD9, GAD1, GADD45A, GADD45B, GADD45G, GNAQ, GNB5, GNG10, GRB2, GRIA1, GSTM2, GSTP1, GSTT1, H2AC7, HDAC11, HIF1A, HLA-B, HLA-DRB3, HLA-DRB5, HLA-E, HLA-G, HNF1A, ICAM1, IFNA16, IFNA21, IFNA8, IFNAR2, IL12B, IL1B, INSR, IRS4, ISYNA1, ITGB6, JUN, KRAS, KRT37, KSR1, LAMB1, LEPR, LIPE, LPAR4, LRTOMT, LSM5, MAP2K1, MAPK3, MMP24, MTOR, MYC, NDST4, NECTIN4, NFATC1, NFKB1, NHERF1, NUP155, PDE4B, PDGFC, PDGFD, PFKFB2, PFKP, PIAS2, PIK3CA, PIK3R1, PKMYT1, PLA2G2C, PLA2G3, PLA2G4D, PLA2G6, PLCB2, PLCG1, PLCG2, POLI, POLR2E, PPIP5K2, PPP2CB, PPP3R1, PRF1, PRKACA, PRKACB, PRKACG, PRKCB, PRKG2, PSEN2, RAB3A, RAB5B, RAC1, RHOA, RIGI, RPP38, RPS21, RXFP2, RYR2, SCTR, SERPING1, SLC2A1, SLC45A3, SLC6A19, SMAD2, SMAD5, SMO, SPART, SRC, STAG3, TAB1, TAS2R30, TLR6, TNNT2, TRAF2, TSHR, UGT2B4, UQCRB, USP15, VAMP2, VASP, VAV2, VAV3, WASF1, WNT2B, ZNF132

Column: 41467_2024_48953_MOESM6_ESM.xlsx-Table_S3-4-Unnamed_53
Genes (176): ACTG1, ADCYAP1R1, ADGRB1, ADH7, ADPGK, AK5, ANAPC10, ANGPTL4, ATP6V0A4, ATP6V1B2, ATP6V1D, ATP6V1G3, BAAT, BCR, BIN1, C1QA, C9, CACNA1A, CACNA1C, CACNA1F, CACNA1G, CACNA1S, CACNG8, CALR, CAMP, CARD9, CCL5, CD14, CD274, CDC14A, CFH, CGA, CHAT, CHKB, CHSY1, CLCA4, COL4A5, COX5A, CPA1, CREB3, CREB5, CTTN, CXCR1, CYP2E1, DDB2, DDC, DNAJC10, DPF1, E2F2, EIF2S3, ELK1, EZR, FASLG, FGFR3, FH, FLI1, FLT3, FOS, FZD5, FZD7, FZD9, GABARAP, GABRG1, GK2, GNA11, GNAI1, GNAS, GNB4, GRB2, GSTM1, GUCY1B1, H2AC6, HDAC10, HGSNAT, HLA-DRB1, HLA-DRB3, HLA-DRB4, HLA-E, HSPA8, HYKK, ICAM1, IFNA16, IFNA7, IFNAR1, IFNG, IFNW1, IGF1R, IL12B, IL4, INPP5E, IRS1, JAG1, JUNB, KIR3DL3, LAMA2, LEFTY1, LPAR5, LSM4, MAP2K1, MAP2K7, MGST2, MMP2, MRAS, MTMR14, MTOR, NECTIN3, NFKB1, NKX3-1, NME1-NME2, NOTCH4, OR52A1, PDE4A, PDGFB, PDGFD, PHKB, PIK3CD, PIK3R1, PLA2G4A, PLA2G4D, PLA2G5, PLCB2, PLCG2, PLK2, PLPP3, POLK, PPARG, PPP3R2, PRKACA, PRKACG, PRKAR1B, PRKCA, PRKCB, PRKCQ, PRKCZ, PRPF38B, PSEN1, PTK2, RAC2, RAC3, RBPJ, RCAN1, REV3L, REXO1, RFXAP, RHOA, RILP, RNGTT, RPS20, SCN7A, SDC1, SFTPA1, SIAH1, SLC2A2, SLIT2, SOD2, SPDYA, SPHK2, SRM, STAT1, STRADA, TAS2R31, TCF7, TCF7L2, TLR1, TNFSF10, TRAF3, TRPC6, TSHB, TYK2, UBB, UGT1A6, VASP, VAV3, VEGFB, WNT10B, ZNF251

Column: 41467_2024_48953_MOESM6_ESM.xlsx-Table_S3-4-Unnamed_54
Genes (182): ABL1, ACTG1, ADCYAP1R1, ADH4, AIP, AK6, AKT1, ALDH1B1, ARHGEF4, ARPC2, ATF4, ATP5PO, ATP6AP1, ATP6V0B, ATP6V1A, BCL2, BCL2L1, BECN2, BTC, C1R, C1S, CACNA1A, CACNA1B, CACNA1C, CACNA1D, CACNA1F, CACNB1, CACNB3, CCL4, CDC42, CDCA5, CDKN1A, CFL1, CHMP5, COL6A3, COX7A1, CREB1, CREB3L3, CSF2RB, CTNNA1, CTSA, CYBA, CYP27B1, DRD1, EDN1, EIF2S2, EIF4EBP1, ENO1, ENPP1, FASN, FGFR1, FGFR2, FZD8, GABARAP, GABARAPL2, GADD45B, GADD45G, GNB4, GNG11, GRB2, GRIN2B, GRPR, H3C8, HDAC1, HLA-DRB3, HLA-F, HLA-G, HSP90AA1, HTR3D, ICAM2, ICAM3, IFIT1, IFNA17, IFNA2, IFNGR1, IGF1, IGF1R, IL12A, IL2, IL22, IL22RA2, IL7, INPP5F, IRS2, ITGA4, ITGB5, KCNN2, KRAS, LIPC, LPAR1, LSM3, MAP2K1, MAP2K2, MAP2K6, MGST3, MLST8, MME, MSN, MT-CO3, MYO10, NARS2, NCEH1, NCK1, NFATC4, NFKB2, NFKBIA, NOTCH1, OCLN, OPLAH, OR1N2, PARD3, PBX1, PDGFA, PDHA2, PGR, PHKA1, PIAS4, PIK3CD, PIK3R1, PIP5K1A, PLA2G2D, PLA2G4B, PLA2G6, PLCB3, PLCG1, PLIN5, PLPP2, POLH, PPP2R1B, PPP2R3A, PRKACA, PRKACB, PRKACG, PRKCA, PRKCQ, PRKDC, PRKG1, PRPF38A, PSEN2, PTEN, PTK2, PTPRZ1, RAPGEF1, RASGRP3, RASSF1, RBPJ, REXO2, RHOA, RPS23, SDC2, SERPINB9, SESN1, SFTPA2, SGCG, SLC25A17, SLC2A4, SLC6A13, SMAD4, SPHK1, STRADB, STT3B, TBK1, TCF7L1, TFRC, TGFBR1, TLR4, TNFRSF1A, TRAF3, TRAF6, TUBB4B, UGT1A5, UGT2A1, UGT2B7, UQCRB, VAMP3, VCL, VEGFC, WAS, WASF2, WNT10A, WNT2B, ZNF250

Column: 41467_2024_48953_MOESM6_ESM.xlsx-Table_S3-4-Unnamed_55
Genes (178): ABCB11, ABL1, ADH5, ADORA1, AK7, AKT1, ALDH2, ANAPC11, ANPEP, AR, ARHGEF6, ATP6V0E2, ATP6V1B1, BCL2L1, BIRC3, BUD31, C1QC, C3, CACNA1C, CACNA1D, CACNA1F, CACNA1G, CACNB4, CAMK2A, CAT, CCL5, CCR10, CD14, CD19, CDKN1A, CHKA, COL4A4, COMMD3-BMI1, COX15, COX7A2, CPB2, CREB5, CRHR2, CXCL8, CYP2C19, DAPP1, DDB2, DGKI, DLG1, DMD, DPF3, EIF1, EIF2AK2, EIF4E2, ELK1, ENO2, ENPP3, ESR1, F11R, FANCL, FN1, FOSL1, FUCA1, FZD3, FZD8, FZD9, GAB2, GADD45A, GDF5, GFPT1, GNA12, GNG10, GNG11, GNL3, GRB2, GRIA2, GRM5, GSTT2, H2BC18, H3C10, HCLS1, HLA-C, HLA-DRB1, HLA-E, HTR3E, IFNA1, IFNA17, IFNGR2, IGF1, IL21, IL22RA1, IL6, INPP5D, INSRR, IRAG1, IRS1, ITGB4, JUN, KRAS, LIPG, MAD1L1, MAP2K1, MAP2K2, MAP2K6, MAP2K7, MAPK1, MDM4, MLH1, MMP2, MMP25, MT-CO2, MUC7, MYD88, MYH10, NBN, NCK2, NECTIN2, NEDD4L, NFATC3, NFKB1, NFKBIB, NME3, NOG, NOTCH2, NOX1, NR4A1, NR4A2, OR1N1, PAN3, PDHA1, PFKP, PIK3CD, PIK3R1, PIP5K1A, PIP5K1B, PKMYT1, PLA2G2E, PLCB1, PLCB2, PLCB4, POLR2F, PPARG, PPP2R5C, PPP3R1, PRKACA, PRKACB, PRKACG, PRKAR1A, PRKCA, PRKCB, PRKCE, PRKD1, PTAFR, PTK2, PXN, PYM1, RAB5A, RAC1, RAP1A, RASGRP2, RHOA, RLN1, RYR2, SGCD, SLC16A10, SLC2A1, SLIT1, SRC, SRD5A1, STK11, STT3A, TBK1, TCIRG1, TGFBR2, TLR2, TP53AIP1, TRAF2, TSHB, TUBB4A, UGT2B28, WASL, WNT2B, ZNF492

Column: 41467_2024_48953_MOESM6_ESM.xlsx-Table_S3-4-Unnamed_56
Genes (177): AK8, AKT2, ALDOA, AMACR, ANAPC10, ANAPC13, AP3B2, APC2, ARHGEF7, ATF4, ATP2A2, ATP6V0A4, ATP6V1B2, ATP6V1D, BAK1, BCR, CACNA1B, CACNA1F, CACNA1I, CALCOCO2, CALCRL, CAMK2B, CCL26, CCL3L1, CCL4L1, CDKN2B, CFTR, CHUK, COL4A1, COL6A2, COLGALT1, COX7A1, CREB5, CRK, CSNK1E, CTNNB1, CUL2, CYP2B6, DYNC1I2, EDN1, EIF2AK1, EIF2S1, ENO3, ESR2, FLT3, FYN, FZD7, FZD8, GABARAPL1, GFPT2, GGT1, GJA1, GNA13, GNAI2, GNAL, GNAQ, GNG10, GNL2, GRB2, GRIA3, GRIN2B, GSTP1, H2BC21, H3C11, HLA-DRB4, HLA-DRB5, HLA-F, HTR3B, HYOU1, ICAM1, IFNA10, IFNA21, IFNA4, IL15, IL17RE, IL2, IL23R, IL5, INPP5K, IRS2, ITGAM, ITGB1, ITGB2, ITGB3, JUN, KITLG, LHX5, LIPF, LSM2, MALT1, MAPK1, MAPK9, MET, MGST1, MMP3, MSN, MT-CO1, MT-CO2, MT-CO3, MYL12A, MYLK, NFKB1, NFKBIB, NLK, NME4, NR4A3, OR5V1, PAN2, PBX1, PDE8B, PDGFA, PDGFB, PGA4, PIAS1, PIK3C2G, PIK3CB, PIK3R1, PLA2G2A, PLA2G2F, PLA2G4A, PLCB3, PLCG1, PLCG2, PLG, PLIN4, PLPP1, PMAIP1, PPP2R3C, PPP2R5B, PPP2R5C, PPP3R1, PPP3R2, PRKACA, PRKACG, PRKAG2, PRKCA, PRKCB, PRKCE, PRKCG, PRKD3, PTGS1, PTPN11, RAD51, RAP1B, RASSF1, RHOA, RPS6KA6, RPS6KB2, RXFP3, SERPINB6, SERPINC1, SIRT1, SIVA1, SLC2A1, SLC6A12, SLCO1A2, SLIT3, SMAD4, SRC, STK10, TBK1, TCL1B, TIRAP, TJP1, TNFSF11, TPM1, TRAF3, TREX1, TXN2, U2AF1, UGT1A4, UPP2, UQCRH, VEGFD, VPS26B, ZAP70, ZNF490

Column: 41467_2024_48953_MOESM6_ESM.xlsx-Table_S3-4-Unnamed_57
Genes (179): ACSBG2, ACTG1, ACTL6A, ADRA2C, AGPS, AK9, AKT2, ALDH1B1, AMBRA1, ANAPC11, AP1S3, AP2A2, APAF1, ARPC1A, ATF4, ATF6, ATP6AP1, BCL2L1, BID, BRAF, C1QB, CACNA1C, CACNA1D, CACNA1H, CALCB, CAMK1G, CANX, CCKBR, CCL3L3, CCL4L2, CCNB3, CDC42, CFI, COL4A1, COL4A3, COX7A2, CREB1, CREB3, CRK, CTNNB1, CUL1, CYP2J2, DYNC1I1, E2F3, EIF2AK4, EIF4E1B, ELK4, ENO4, FBXO32, FGF1, G6PC2, GAB2, GABBR2, GDF7, GNAI3, GNAS, GNG10, GNG11, GPCPD1, GRIA1, GRIN2A, GSTT1, H3C12, HADH, HGF, HHIP, HLA-A, HLA-C, HLA-DRB1, HLA-DRB4, HRAS, ICAM2, IFIH1, IFNAR2, IFNB1, IKBKB, IL11, IL3RA, IL4, INPP5D, IRF5, IRS1, IRS4, ITGAM, ITGB1, ITGB6, KLRK1, KRAS, LCK, LEPR, LHB, LSM6, MAF, MAP2K7, MAPK3, MAPK8, MDM2, MGST2, MT-CO1, MT-CO2, MUC5B, MYD88, MYLK2, NANOG, NARS1, NCF2, NFATC1, NFATC2, NFKB1, NFKB2, NFKBIA, NFKBIB, NME6, NPC1, NR4A1, OR6X1, PAK4, PDE8A, PDGFA, PDGFB, PFKM, PGA3, PIAS3, PIK3C2B, PIK3R1, PIP5K1B, PIP5K1C, PLA2G2C, PLA2G4B, PLCB1, PLCB4, PLCG1, PPP2R3B, PPP2R5B, PPP2R5E, PRKACB, PRKACG, PRKAG2, PRKAG3, PRKCB, PRKCZ, PRKD2, PTGFR, PTGS2, PTK2, PTPN11, RAB5B, RASSF5, RDX, RHOH, RIMS1, RIPK3, RLN2, RORC, RPS25, RPS6KB1, RXFP4, SDC1, SESN2, SGCB, SKP2, SLC2A1, SLC6A11, SMAD1, SMAD4, SPI1, STAT4, TAS2R38, TLR4, TNFRSF10B, TNFSF10, UGT1A3, UGT1A6, UPP1, VPS26A, WDR36, WNT3A, WNT9A, ZNF23

Column: 41467_2024_48953_MOESM6_ESM.xlsx-Table_S3-4-Unnamed_58
Genes (175): ACTC1, ACTG1, ADH6, ADRA2B, ALCAM, ALDH2, AP1S2, AP3B1, ARHGEF1, ATP2B4, ATP6V1A, ATP6V1F, C5AR1, CACNA1A, CACNA1C, CACNA1D, CACNA1F, CACNA1I, CACNA1S, CACNB1, CAMK2D, CCL20, CCNA1, CCR2, CD8B, CDC14B, CDKN1A, CHMP6, COL4A3, COL6A5, CREB1, CREB5, CRK, CRYAB, CTBP2, CTNNA3, CTSB, CYC1, CYP17A1, CYP4A11, DGUOK, DLG2, E2F4, EDN2, EDNRA, EIF2AK2, EIF4EBP1, EIF5, ELK1, FCGR1A, FGF18, FGF2, FN1, FOS, FST, FZD6, FZD9, G6PC3, GADD45A, GADD45B, GADD45G, GATA3, GATA4, GLI2, GNAL, GNAO1, GNAQ, GNAS, GNG11, GNPAT, GRB2, GUCY1B1, H3C3, HIF1A, HIP1, HLA-DMA, HLA-DRA, HLA-DRB3, HSPA2, HTR3C, HTR7, IFNGR1, IKBKB, IL17RC, IL1B, IRS2, ITGAL, ITGB1, KCNJ5, KRT40, LAMA2, LILRB1, LPAR1, LPIN1, LSM5, LSM8, LYN, LYPLA1, MAP2K1, MAPK3, MAPK9, MAVS, MDM2, MGST2, MGST3, MMP9, MT-CO1, MT-CO3, NCF2, NFATC1, NFKBIA, NME1, NOS1, OGA, OR52A5, PAK3, PDGFC, PGA5, PIAS2, PIK3C2A, PIK3CA, PIK3CD, PIK3R1, PIK3R3, PIP5K1A, PKMYT1, PLA2G2D, PLB1, PLCB4, PLCG1, PLIN2, POLR2H, PPP2CA, PPP2R5D, PPP2R5E, PPP3R1, PPP3R2, PRKACA, PRKACB, PRKACG, PRKCA, PRKCB, PRKCG, PTPN11, RAC1, RAC2, RASGRP1, RASGRP2, REXO5, RHOA, RPS6KA1, RPS6KB2, RSL24D1, RYR2, SESN3, SETD2, SGCA, SLC2A2, SLC2A4, SLC6A1, SMAD7, TCL1A, TGFBR1, TNFRSF10A, TNFSF13, TNNC1, TRAF2, TRAF3, TRAF5, UGT1A5, UGT1A9, UGT2B4, VCL, WNT9B, ZNF25

Column: 41467_2024_48953_MOESM6_ESM.xlsx-Table_S3-4-Unnamed_59
Genes (165): ACE2, ACSBG1, ACTG1, ADH7, AGXT, ANAPC10, AP2A1, ARPC1B, ARPC5, ATF4, ATP5MC1, ATP6V1D, C1QA, C3, CACNA1C, CACNA1H, CACNA1S, CALCA, CAMK2D, CAPN1, CCL25, CCNB2, CD19, CD55, CFH, CFP, CFTR, CHPT1, COL4A2, COL4A6, COLGALT2, COX5A, COX7A1, CTBP1, CYC1, DHRS4L2, DLG3, EDN3, EIF2AK1, EIF2AK3, EIF4EBP1, EIF4EBP2, ETS1, ETV5, FASLG, FCAR, FGF17, FGF3, FOS, FZD5, FZD7, FZD9, G6PC2, GAB1, GABRG3, GDF6, GEMIN5, GLI1, GNAQ, GNAS, GNB1, GNG10, GNL3L, GPAT2, GRB2, GRIA4, GRIN2B, GSTT2, H3C4, HIF1A, HLA-B, HLA-DQB1, IFNA10, IFNAR1, IFNG, IFNGR2, IGF1R, IKBKG, IL17RB, IL2, IL4, INHBA, IRF3, IRS4, ITGB1, ITGB5, JUN, KCNJ6, KL, KLRC1, KRAS, LILRB2, LPAR2, LRRC4B, LSM4, LTBR, LTC4S, MAP2K1, MAPK1, MAPK3, MAPK8, MAPK9, MDM2, MMP3, MMP9, MT-CO2, MYLK3, NCEH1, NCF4, NFKB1, NME1-NME2, NME2, NUDT21, OR10H2, OXTR, PAK6, PARD3, PDE3B, PFKL, PIK3CD, PIK3CG, PIK3R1, PIK3R2, PIP5K1B, PIP5K1C, PLA2G2A, PLCB2, PLCB4, PLCG1, PLCG2, POLK, PPP2R5D, PPP3R1, PRKACA, PRKACB, PRKACG, PRKCA, PRKCB, PRKCE, PTEN, PTPRC, RAC3, RFXAP, RORA, RPS24, RPS6KA3, RPS6KB1, SIRT1, SLC32A1, SLC6A3, SMC3, STAT5A, SUMF1, TAS2R39, TCF3, TGFBR2, TLX3, TRAF5, TRAF6, TRNP1, TRPA1, TYR, UGT1A8, VASP, WAS

Column: 41467_2024_48953_MOESM6_ESM.xlsx-Table_S3-4-Unnamed_60
Genes (165): ADH4, ADRA2A, APAF1, ATP2B3, ATP6V1C1, BCL2L1, BDNF, C1R, C1S, CACNA1B, CACNA1C, CACNA1S, CACNB2, CAPN2, CCNB1, CCNB3, CCR1, CD3G, CD79B, CD8A, CDKN1A, CDKN1B, CFLAR, CHKB, CHMP1B, COL2A1, COL4A1, COL6A6, COX5B, CRYAA, CSK, CTNNA2, CYP2B6, EIF4G1, EP300, EZR, FBP1, FGF16, FGF18, FGFR4, FOS, FRMD1, FZD8, G6PC2, GABRG2, GADD45A, GDF5, GLI3, GNA11, GNB1, GNG11, GPAT4, GRB2, GRIA4, GRIN2A, GUCY1B1, H3C6, HGF, HIF1A, HK1, HLA-A, HLA-DRA, HLA-DRB1, HLA-G, HRAS, HTR3A, HTR4, ICAM1, IFNA10, IGF1R, IL17A, IL18RAP, IL1B, IL9R, INPP5D, INS, IQGAP1, IRAK4, ITGAM, ITGB4, JMJD7-PLA2G4B, JUN, KCNE2, KCNJ9, KRAS, LPAR3, LPIN2, LRRC4C, LSG1, LSM3, LSM7, MAF, MAPK3, MAPK8, MDM2, MED12L, MGST1, MT-CO1, MVK, NCF2, NDUFA12, NFATC2, NFKB1, NFKBIA, NME7, NPC2, OR10H1, PAK5, PDE4D, PDGFB, PDGFD, PIK3CB, PIK3CD, PIM2, PIP5K1C, PLCB3, PLCG1, PLCG2, POLR2K, PPAT, PPP1R1B, PPP2R2D, PPP3R1, PPP3R2, PRKACA, PRKACB, PRKACG, PRKAG1, PRKAG3, PRKCA, PTCH1, PTGFR, RAB3A, RHOA, RPL5, RXFP1, SKP2, SLC27A4, SLC27A5, SLC2A4, SLC6A2, SRC, STAR, STK11, THBS1, TLR9, TLX1, TNFRSF1A, TNFSF10, TPCN2, TRAF4, TRAF6, TXN, TYK2, UBE2R2, UGT1A4, UGT1A7, UQCRH, VAV1, VEGFA, WASL, WNT16, XIAP, ZEB1, ZNF26

Column: 41467_2024_48953_MOESM6_ESM.xlsx-Table_S3-4-Unnamed_61
Genes (164): ABCD3, ACTL6B, ADH5, ANAPC11, ARHGEF12, ARPC5, ATG5, ATP2A2, ATP2B2, ATP5MC2, ATP6V1F, ATP6V1H, BCL10, BCL2L1, BMP8B, BST1, C1D, C1S, C2, C3, CACNA1C, CACNA1D, CAMK2A, CAMKK2, CANX, CCL24, CCNB2, CCNE2, CD3E, CD47, CD99, CFLAR, CFTR, CHKA, COL4A1, COL4A3, COL4A5, COX7A2, CPLX3, CREB3, CREB5, CSNK2B, CTNNA1, CYC1, CYP11A1, CYP17A1, E2F5, EIF2AK4, EIF2S1, ELK1, F13A1, FGF17, FGF4, FLCN, FOS, FOSL1, FTH1, FZD7, GABBR1, GABRG1, GHRHR, GNAQ, GNAS, GNB1, GNB3, GNG10, GNPTG, GPAT3, GRB2, GSTT1, H3C7, HBEGF, HCK, HDAC1, HIF1A, HK3, HLA-B, HLA-DMB, HLA-DQB1, HSPA4L, HTR1F, IFNAR2, IKBKE, IL6, IL7R, INHBC, INPP5A, INPP5J, IQGAP2, IRF1, IRS4, ITGA6, ITGB3, ITPR2, KCNJ5, KITLG, KLRC2, KRAS, LIPE, LPIN3, LTA4H, LTB, LYN, MAPK1, MGST3, MLST8, MOB1A, NAT10, NDUFA13, NDUFC2, NFATC1, NFKB1, NFKBIA, NLK, NODAL, OAS1, OR10H4, OXTR, P2RX3, PDE2A, PDGFA, PDGFB, PIK3CA, PIK3CB, PIK3R1, PIM1, PLA2G3, PPARD, PPP2R2C, PPP2R5A, PPP3R2, PRKACA, PRKACB, PRKACG, PRPF6, PTPN11, PTPRF, PXN, RAC1, RHOA, RNPS1, RPL6, RPS6KA2, RRM2B, RXFP2, SESN1, SESN2, SKP1, SLC22A7, SPI1, STMN1, SUFU, TBK1, TFRC, TLR2, TLR8, UBA3, UGT1A3, VAV2, VDR, VEGFB, VEGFC, WNT9A, ZAP70

Column: 41467_2024_48953_MOESM6_ESM.xlsx-Table_S3-4-Unnamed_62
Genes (164): ABCD4, ACHE, ACTG1, AKR7A3, ALDH1B1, ARHGEF26, ATF4, BAK1, BCL2, BIRC6, BRAF, C3, C5, CACNA1C, CACNA1D, CACNA1F, CACNA1S, CACNB3, CACNG1, CAMK2B, CAMK2D, CARD18, CCNA2, CCNB1, CD24, CD3D, CD44, CD79A, CDK4, CDKN1A, CHMP1A, COL4A2, COL4A3, COL4A4, CORO1A, COX11, CTRL, CYP2C19, DHX58, DPYD, DUSP1, EIF2AK3, ELK1, EP300, EPS15L1, ERG, FGF16, FGF19, FGF5, FGFR3, FSHB, FZD9, G6PC3, GAB1, GABARAP, GADD45G, GEMIN6, GGT1, GNAO1, GNB2, GNB3, GNG11, GPCPD1, GRIN2A, HK2, HLA-DPA1, HLA-DPB1, HLA-E, IGF1R, IKBKB, IKBKG, IL10, IL1A, IL6R, IL7R, IMPA1, INHBB, IQGAP3, IRF4, IRF7, ITGA4, ITGAM, ITPK1, ITPR3, JUN, KCNJ5, KCNJ6, KCNU1, KIR2DL5A, KRAS, LATS2, LCK, LGMN, LIF, LILRB3, LRAT, LYN, MAN2B1, MAPK1, MAPK3, MAPK9, MED30, MLST8, MYD88, NCF4, NCOA2, NCOR2, NDUFA10, NFKB1, NFKBIA, NPPA, NTNG2, NVL, OR10H3, P2RX2, PAICS, PATJ, PDE1C, PDGFA, PDGFB, PDGFD, PIK3CA, PIK3CB, PIK3R1, PKIA, PLA2G5, PLAU, PLCB2, PLCG2, POLK, POLR2L, PPP3R1, PPP3R2, PRKACA, PRKACB, PRKCA, PRKCB, PRPF8, PSTK, PTGS2, RASSF5, RHOA, RNPS1, RPL31, RXFP3, SIRT6, SKIC8, SLC22A1, SLC27A6, SLC2A1, SLC6A3, SMC3, TCF7, TP53AIP1, TRAF5, TRAF6, TUBG2, TYK2, UBB, UBE2G2, VASP, VAV3, VCP, VEGFC

Column: 41467_2024_48953_MOESM6_ESM.xlsx-Table_S3-4-Unnamed_63
Genes (163): ABL1, ACACB, ACTG1, ADH6, AFDN, AGPAT1, ALDH2, AMPD1, ANAPC10, ATP2B1, ATP6V0A1, ATP6V0D2, ATP6V1C1, BAK1, BCL2L1, BIRC7, BMP8A, BNIP3, BRAF, BTRC, C3, C5, CACNA1A, CACNA1D, CACNA1S, CACNB4, CAMK2B, CCL23, CCNB2, CCNE1, CD14, CD19, CDC42, COL4A2, COL4A6, COL6A1, COMMD3-BMI1, CPLX2, CREB1, CTBP2, CTNNB1, CYCS, CYLD, CYP11A1, CYP2B6, CYP2J2, DNASE2, EP300, FABP1, FGF6, FGFR1, FN1, FXYD2, FZD9, G6PC3, GABRA3, GEMIN7, GLUL, GNAI1, GNAQ, GNAS, GNB2, GNB3, GNG10, GRB2, GRIN2B, GSK3B, H3-5, HIF1A, HLA-DQB1, HLA-F, HLA-G, HRAS, HSP90AA1, HTR1D, HTT, IFNA21, IFNG, IL12B, IL1B, IL2, IL23R, IL2RA, INHBE, INPP5B, IRAK4, IRS1, ITGB1, ITGB8, ITPKC, ITPR2, JUN, KCNJ5, KCNJ6, KCNJ9, KL, KNG1, LDHA, LPAR4, MAPK1, MAPK8, MAVS, MMP13, MMP9, MS4A1, MTOR, MYD88, MYF5, NDUFC1, NFATC4, NGLY1, NMD3, OR10H5, PABPC1L, PDCD1LG2, PDGFA, PDGFB, PDGFD, PECR, PIK3CA, PIK3CB, PIK3CD, PIK3R1, PLAT, PLCB1, PLCB3, PLCG1, PPP3R1, PPP3R2, PRKACA, PRKACB, PRKACG, PRKAG1, PRKCA, PRKCB, PSME2, PTCH1, PTPN13, RBSN, RHOA, RPL3, RRAS2, RXFP4, SEMA6C, SLC2A1, SLC38A9, SLC4A2, SLC8A1, SNW1, SP1, SRC, STK11, TAB3, TBK1, TLR7, TP73, TRAF4, TRIM25, TYK2, UGT1A9, UMPS, VHL, WNT9B

Column: 41467_2024_48953_MOESM6_ESM.xlsx-Table_S3-4-Unnamed_64
Genes (161): ACIN1, ACTG1, AFG2A, AGPAT2, ALDH3B2, ARPC3, ASGR1, ATG7, ATP2A2, ATP5F1D, ATP6V1C2, ATP6V1F, ATP6V1H, BCL2, BMP2K, BRAF, CACNA1S, CALR, CARD16, CASP8, CCNB1, CCR10, CD14, CD28, CDK2, CDKN1B, CLCA2, CLDN11, COL3A1, COL4A5, CORO1A, CREB1, CSH2, CSNK1E, CTNNA2, CTNNB1, CTSZ, CUL1, CYP2A13, CYP2C18, DDB2, EARS2, EIF2AK3, ELK1, FCER2, FGF19, FGF7, FGFR2, FOSB, GABRA2, GABRG3, GDF7, GEMIN8, GNAI1, GNAI2, GNB5, GNG13, GRIN2A, GRIN2B, GSTT2, H3-3A, HDAC2, HLA-DMB, HLA-DRA, HLA-DRB4, HRAS, HSPA6, HTR1E, HTR2C, HTR7, ICAM1, IFNB1, IKBKB, IKBKG, IL12A, IL15, IL1A, IL2RB, IL6, IMPA2, IRS2, ITGA6, ITGAV, ITGB6, ITPR1, KAT2B, KCNJ12, KCNMA1, KCNQ1, LATS1, LILRB4, LIPE, LPAR5, LSM8, LTB, MAOB, MAPK3, MAPK9, MKNK1, MMP15, MPV17L, MRAS, NCOA3, NDUFA11, NEDD4L, NFATC1, NFATC3, NME3, OAS1, OR1M1, PDE1B, PIK3CA, PIK3CB, PIK3R1, PLA2G6, PLCB1, PLCB2, PLCB4, PLCG1, PLCG2, PLG, PNLIPRP2, PPP1R12A, PPP3R1, PRKACB, PRKACG, PRKCB, PSME3, PTEN, PTPN11, RAB7A, RAC2, RASSF1, RCAN1, RPL4, RRAS, SCARB1, SEMA6D, SFN, SKIC2, SLC27A5, SLC2A2, SLC4A2, SLC6A4, SMAD3, TBK1, TCF7, TJP1, TLR6, TNFRSF1A, TNFSF10, TTN, TUBG1, UBA2, UQCRH, VAV2, VEGFD, WDR5B, WNT8B, XIAP, ZNF20
